Paper: PMC13786610
Source: Rummagene, which extracts columns of genes from supplementary tables. Genes are given as human symbols even where the study used another organism, and not in the table's order.

Column: 12917_2026_5706_MOESM1_ESM.docx-0-Horse_ID
Genes (10): C9 C6 C5 C2 C12orf57 C4A SLC10A7 C7 SLC10A4 C3
